Paper: PMC11853210
Source: Rummagene, which extracts columns of genes from supplementary tables. Genes are given as human symbols even where the study used another organism, and not in the table's order.

Column: biomolecules-15-00271.nxml-Table_2-Gene
Genes (9): ABCG2, GPX1, GPX2, GPX3, GSX1, GSX2, SOD1, SOD2, YAP1
